Paper: PMC7293259
Gene lists read by software from the paper's tables and supplementary files (Rummagene). Names were converted to human gene symbols, whatever the organism studied; row order is not kept.

Column: 41467_2020_16802_MOESM7_ESM.xlsx-Table_3-Supplementary_Table_3
Caption: Supplementary Data 3
Genes (49): TSPAN14, CAPN1, BDH1, RAB25, HSPA5, QSOX1, GET3, PSMB3, DTX2, MGRN1, PABPC4, EXOC7, ADGRG1, EHD1, ECM1, PGRMC1, OGFR, ASAH1, KLF3, UQCC2, DDX49, GSS, SPINT1, SLC9A1, EPHA2, MARCKSL1, COPZ1, GSK3A, CYFIP1, MAP4, GRB7, PRSS22, VARS1, FHL2, SLC67A1, EIF2B1, FARSB, UBE2J1, SEC11C, PTPA, CLDN4, F11R, FOSL2, DGAT1, MAP2K2, MYO5B, DDOST, CES2, HPS1
